Paper: PMC11097686
Gene lists read by software from the paper's tables and supplementary files (Rummagene). Names were converted to human gene symbols, whatever the organism studied; row order is not kept.

Column: fvets-11-1370576.nxml-Table_1-Genes
Genes (27): RARB, KIT, RXRA, PCNA, RARA, CCND1, STAR, CYP26B1, STRA8, CYP11A1, HSD3B1, ALDH1A1, SOD2, CDK1, CDK4, TP53, HSD17B3, ADH4, CYP17A1, CAT, CCND2, CYP26A1, GPX4, ALDH1A2, GAPDH, RORA, ADH1C
